Gene lists read by software from the paper's tables and supplementary files (Rummagene). Names were converted to human gene symbols, whatever the organism studied; row order is not kept.

Genes (380): ACSL3 ADAMTS1 ADAMTS5 AGPAT5 AKAP12 ALDH1A2 ANGPT2 ANK3 ANP32E ANPEP APLN ARHGAP29 ARHGEF26 ARHGEF3 ARL4C ATAD2 ATP8B2 B4GALT6 BCL3 BCL9L BDH1 BMPER BMPR1A BORA BRCA1 C18orf54 C1orf21 C2CD4A C4orf46 C6orf141 CAMK1D CBX3 CCDC138 CCNE2 CCNG1 CD109 CD34 CD81 CDC25A CDCA3 CDCA7 CDK1 CDKN1A CDKN2B CDR2L CENPQ CEP128 CHAF1A CHST11 CHST3 CHST7 CIT CLGN CMIP CMKLR1 CNOT12 COL5A1 CPNE8 CRY2 CSF2RB CXADR CXCR4 CYP1B1 CYP26B1 DAB2IP DBF4 DEK DEPDC1 DEPDC1B DHFR DHH DNM3 DPF3 DUSP4 DUSP5 DUSP8 E2F1 E2F2 ECT2 EDNRB EFEMP1 EFNB1 EHD3 ELOVL4 ELOVL6 ENDOD1 ENTPD1 EPHB4 ERI1 ESYT2 ETV1 EVA1A EVI5L F2RL1 F3 FANCD2 FAT1 FBLN2 FBN1 FBN2 FBXO31 FGD4 FGF14 FGF18 FHDC1 FIGN FILIP1 FMNL3 FNDC4 FOSL1 FRMD5 FUCA1 FUT1 G2E3 G6PC3 GAB1 GCH1 GCNT1 GHR GINS1 GINS2 GINS4 GK GLIS3 GMFB GOSR2 GPC1 GPR153 GPRC5B GPRIN3 GRAMD1C GRK5 HAS2 HAUS6 HCN2 HECW2 HEG1 HELLS HIF3A HIVEP2 HMGB1 HMGB2 HMGB3 HOXD1 HPSE HSPBAP1 IFFO2 IL11 INSR IRF2BPL ITGA8 ITGA9 ITGB4 ITGB8 ITPR3 JAG1 JDP2 KBTBD8 KCNC3 KCNJ12 KCNK3 KCNN3 KCTD12 KIAA0513 KIAA1671 KIAA1958 KIF18B KIF1C KIF23 KIF4A KIT KLF10 KLF11 KLF13 LAMA3 LBH LBR LFNG LHFPL2 LMNB1 LPAR5 LPCAT4 LRP4 LRP5 LYN LYPD6 MAD2L1 MAFB MAFF MAP1A MATN3 MCM10 MDGA1 MEF2A MEIS1 MELK MET MEX3A MFSD2A MGAT4A MIPOL1 MKNK2 MME MMP2 MMP24 MN1 MRC2 MYBL2 MYCN MYO1C MZT1 NAA50 NBL1 NDRG1 NDRG4 NECAB1 NEDD9 NEGR1 NETO2 NHS NID2 NIPAL1 NPAS3 NPTXR NR4A2 NR4A3 NRCAM NRG3 NRP2 NUDCD2 NUP210 NUP35 OLFML2A OSBPL5 P4HA2 PANK1 PAPPA PAPSS2 PARM1 PCDH1 PDE3B PDE7B PDGFA PEG10 PER1 PGAP3 PHOSPHO1 PIM3 PLEKHA6 PLEKHG5 PLEKHO2 PM20D2 PMEPA1 PODXL POLQ PPAT PPIF PPM1K PREX1 PRKG1 PRMT2IP PRPS2 PSIP1 PSRC1 PTGS2 PTHLH PTK2B PTPN14 PTPRB PTPRG RAB11FIP5 RAB6B RACGAP1 RAD51 RALGPS2 RAPGEF4 RAPGEF5 RARB RASD1 RASGRP3 RASSF2 RBL1 RBM24 RBPMS2 RIMS1 RNF125 RNF144A RPP25 RRM2 RTN4RL1 RUSC2 S100A10 SALL4 SAMD14 SASS6 SCAMP2 SCD SCN3B SCN5A SEMA4B SEMA7A SERPINE1 SFXN2 SH3KBP1 SH3PXD2A SHCBP1 SHISA2 SIN3B SIX4 SLC10A3 SLC16A2 SLC29A2 SLC2A1 SLC37A2 SLC39A8 SLC6A6 SLC9A7 SLCO2A1 SMAD7 SMC3 SMS SMTNL2 SNAI1 SNX29 SOX13 SRL SSH1 STC1 STMN3 STX1A SULF1 SYDE2 SYNE1 SYNE2 SYNM SYT1 TACC2 TANC2 TBC1D2 TCF19 TFRC THBD TIPARP TMEM100 TMEM127 TMEM144 TMEM170B TMEM38A TMTC1 TNFAIP1 TNFAIP3 TNIK TNS1 TOX TOX2 TPRG1L TRABD2B TRIOBP TSC22D1 TSC22D3 TSHZ3 TSKU TSPAN9 TTC9 TTK TXNIP UACA UBXN2B UNC13A UPF3B VEGFA VGLL4 WDHD1 WDR62 WNT9B WSB1 ZBTB4 ZBTB47 ZNF367 ZNFX1
Column: SMTD-9-2401841-s002.xlsx-corr_miRNA_mRNA_in_cells-mRNA

Genes (1289): AAK1 ABAT ABCA1 ABCG4 ABI1 ABL2 ACOT7 ACTN2 ACTR1A ACTR3 ACVR1B ACVR1C ADAM10 ADAM11 ADAMTS18 ADAMTS3 ADAMTS5 ADCY5 ADCY9 ADD2 ADGRA1 ADGRA2 ADGRB2 ADPGK ADSS2 AEBP2 AFAP1 AGAP1 AGFG1 AGFG2 AGO1 AJUBA AK2 AK4 AKAP10 AKAP19 ALAD ALCAM ALDOA ALG10 ALG10B ALPL AMBRA1 AMMECR1 AMOTL1 AMOTL2 ANGEL1 ANK2 ANKH ANKIB1 ANKRD12 ANKRD13A ANKRD13C ANKRD40 ANKRD52 ANO1 ANO6 ANP32B ANXA2 AP1S2 AP1S3 AP2M1 AP3B1 AP4E1 APPBP2 AR ARCN1 ARF6 ARFGEF1 ARFGEF2 ARFGEF3 ARHGAP24 ARHGDIA ARHGEF17 ARHGEF2 ARID1A ARID1B ARID3B ARK2N ARL2 ARL4C ARMCX2 ARPC1A ARPP21 ARX ASB7 ASIC1 ASXL2 ASXL3 ATF1 ATF2 ATF7IP ATG14 ATL2 ATOH8 ATOX1 ATP1B1 ATP6V1H ATP7A ATP8B2 ATXN1 ATXN3 AUH B3GALNT2 B4GALNT1 BACE1 BACH2 BAG4 BAHD1 BAZ2B BCAT2 BCL2L11 BCL6 BCLAF1 BEND3 BEND4 BEST3 BICC1 BICRAL BLTP3A BMAL2 BNC2 BOD1L2 BPNT2 BRAF BRD4 BRPF1 BRPF3 BTBD10 BTBD7 BTBD9 C1QL1 C21orf91 C2CD2 C4orf46 C5orf24 C7orf25 C8orf44-SGK3 CA7 CAB39 CALB2 CALCOCO1 CALCOCO2 CALM3 CAMKK2 CANX CAP1 CAPZA1 CARD19 CBFA2T2 CBL CBLN4 CBX5 CBX6 CBX7 CC2D1A CC2D1B CCAR1 CCAR2 CCDC126 CCDC138 CCDC144A CCDC186 CCDC43 CCDC50 CCDC88A CCDC97 CCNDBP1 CCNE2 CCNG1 CCNI CCNJ CCNQ CCNT1 CCNYL1 CCSER1 CCSER2 CD320 CD47 CDC25A CDC42BPB CDC73 CDH1 CDK13 CDK8 CDKN2D CDX2 CDYL2 CELF6 CEP104 CERS2 CERS6 CFAP58 CFAP97D1 CHMP1B CHMP2B CHMP3 CHRM3 CHST14 CHST15 CHST4 CHST9 CHSY1 CLCA2 CLCN4 CLCN6 CLDN14 CLIC1 CLIC4 CLIC5 CLOCK CMTM6 CMTR2 CNIH4 CNNM1 CNNM2 CNNM4 CNOT6L CNOT7 CNTFR CNTN3 CNTN4 COG3 COG6 COL15A1 COL18A1 COL27A1 COL4A2 COL9A1 COLEC12 COLGALT2 COPZ1 CPEB1 CPEB2 CPEB3 CPEB4 CPT1A CREB3L2 CREB5 CREBRF CREBZF CREG2 CRIM1 CRYBG3 CS CSGALNACT1 CSNK1A1 CSNK1G2 CTDNEP1 CTDP1 CTDSP2 CTDSPL CTDSPL2 CTNNA1 CTNND2 CUL4A CXCL11 CXCR4 CYTH3 DACT3 DAND5 DBNL DCBLD2 DCC DCTN1 DCTN2 DCUN1D4 DDHD2 DDR2 DDX17 DDX3Y DEDD DEDD2 DENND1A DENND2C DENND3 DESI1 DGCR8 DGKB DGKH DHX40 DIAPH1 DIAPH2 DIO2 DIPK2A DIXDC1 DLG2 DLGAP2 DLX3 DNAJA4 DNAJB1 DNAJC14 DNAJC3 DOCK9 DOK6 DOLPP1 DPF3 DR1 DRD2 DSE DST DTD1 DUSP2 DUSP4 DUSP6 DYNC1LI2 DYRK1A DYRK1B EBF1 EDEM3 EFEMP1 EFNA1 EFNA5 EGLN3 EHD4 EIF4E EIF4E3 EIF5 EIF5A2 ELAVL1 ELAVL2 ELAVL4 ELMOD2 ELOVL4 EMB EML5 EMSY EMX1 EN1 EN2 ENPEP ENTPD1 ENTPD5 EOGT EPAS1 EPG5 EPHA7 EPHB4 EPO ERBIN ERG ERICH3 ERMP1 ESR1 ESRRB ESYT1 ETS1 EVI5 EVI5L FAAP100 FAF2 FAM117A FAM117B FAM135B FAM13C FAM169A FAM199X FAM43B FAM8A1 FBN1 FBN2 FBRS FBXL16 FBXL2 FBXL3 FBXO28 FBXO33 FBXW2 FGF1 FGF10 FGF12 FGF14 FGF18 FGF5 FGF9 FKBP5 FLRT3 FMR1 FNDC3B FNIP1 FNIP2 FOXG1 FOXK2 FOXN2 FOXO1 FOXO3 FOXP1 FOXP2 FOXP4 FOXQ1 FOXRED2 FREM2 FRMD4A FRMD6 FRY FRYL FSD1L FSTL1 FUNDC2 FURIN FUT8 FXR1 FYCO1 FYTTD1 G3BP2 G6PC3 GAB2 GABBR2 GABPB2 GABRB2 GAD1 GALNT1 GALNT16 GALNT3 GALNT4 GALNTL6 GBA2 GCFC2 GCH1 GCLM GCNT4 GDF11 GDNF GFPT1 GIGYF1 GJA3 GJA9 GJD2 GK GLCCI1 GMEB2 GNA14 GNPDA1 GNPNAT1 GOLPH3 GOPC GOSR1 GOT1 GPAM GPATCH8 GPBP1L1 GPC6 GPR137C GPR153 GPR26 GPR37L1 GPRASP2 GRAMD2B GRAMD4 GREB1 GREM2 GRHL1 GRHL2 GRID2 GRIK3 GRSF1 GSK3B GSKIP GTPBP1 GTPBP3 GXYLT1 GZF1 H1-0 H2AC13 H2AC8 H3-3B H4C8 HAPLN1 HAS2 HCFC2 HCN2 HECTD1 HECTD3 HECW2 HES1 HHIP HIC1 HIC2 HIF3A HIPK1 HIPK2 HIPK3 HK2 HLCS HLTF HM13 HMG20A HMGA2 HMGXB3 HNRNPU HOXA11 HOXB1 HOXD1 HS3ST3B1 HSP90AA1 HSPA13 HUNK HYCC2 ICMT ID4 IFFO2 IFT56 IGF1 IGF2BP2 IGF2BP3 IGFBP3 IGSF5 IHH IKZF2 IKZF4 IKZF5 IL1RN IL6R IL6ST ILRUN IMPG1 INHBA INHBB INSIG1 INSIG2 INSYN2B IPO11 IPO13 IPO4 IRF1 ISL1 ITGA6 ITGB4 ITIH6 ITM2C ITPKC ITPRIPL2 JAKMIP2 JDP2 KAT2A KCNA1 KCNH5 KCNJ13 KCNJ2 KCNK10 KCNK3 KCNK4 KCNMB2 KCNN3 KCTD10 KCTD12 KCTD2 KDM5A KDM7A KIAA0930 KIAA1217 KIAA1549 KIAA1549L KIAA1958 KIAA2013 KICS2 KIF13A KIF13B KIF1C KIF21A KIF26B KIF5B KIF5C KIRREL1 KITLG KLF12 KLF13 KLF5 KLF7 KLHDC10 KLHL1 KLHL18 KLHL24 KLHL42 KLK15 KLKB1 KPNB1 KSR1 KYAT3 L3MBTL4 LAMC1 LAMP1 LARP1 LARP4B LDLRAD3 LDLRAP1 LEP LHFPL6 LHX5 LIFR LIN28A LIN28B LIN7A LIN7C LMBRD2 LMTK1 LMX1A LPP LRATD1 LRBA LRCH4 LRIG2 LRP10 LRRC1 LRRC8C LSM11 LSM14A LURAP1L LYVE1 LZTS2 LZTS3 M6PR MACIR MAEA MAF MAF1 MAGT1 MAN1A2 MAP1A MAP1B MAP2K3 MAP2K7 MAP3K1 MAP3K2 MAP3K3 MAP7 MAPKAPK2 MARVELD1 MARVELD2 MASP1 MBNL1 MBTPS1 MCM10 MDGA1 MDGA2 MEF2D MEIS2 MEX3A MFAP3L MGA MGAT1 MICAL3 MICALL1 MICU3 MIER3 MIF MINDY2 MIPOL1 MKRN2 MLLT1 MLLT3 MME MMGT1 MMP16 MOSPD1 MPP3 MRE11 MRFAP1 MRTFB MTF2 MTHFD1L MTHFD2 MTMR2 MYCBP MYH1 MYH9 MYLK MYO19 MYO1C MYO1D MYO9A MYOCD MYPN MYRF NAA50 NACC1 NALF2 NAP1L1 NCBP3 NCOA3 NCOA7 NCOR2 NDRG1 NDRG3 NEBL NEDD4 NEGR1 NEK1 NFASC NFAT5 NFATC3 NFIA NFIB NFIC NFKB1 NHLH2 NHSL1 NICN1 NID1 NID2 NIPAL3 NLGN4X NME4 NMT1 NMT2 NOD2 NOL4L NOTCH2 NPAS3 NPEPPS NPFFR1 NPLOC4 NPM1 NPTX1 NPY2R NR2E1 NR5A2 NRF1 NSD3 NSL1 NT5C3A NTNG1 NUS1 NUTF2 NXPE3 OCLN OGDHL ONECUT1 ONECUT2 ONECUT3 OPCML OPN3 ORAI2 OSBPL3 OSR1 OTUD3 OTUD4 OTUD7B OXSR1 P3H1 P4HA1 P4HA2 PABPC4L PAK2 PAK4 PAK6 PALM2AKAP2 PALMD PANK3 PARG PARVA PAX5 PBRM1 PCDH1 PCDH10 PCDH17 PCDH7 PCGF5 PCGF6 PCNP PCSK2 PCSK5 PCSK6 PDE3B PDE7A PDE7B PDGFC PDGFRB PDK3 PDK4 PDZK1 PEAK1 PEG10 PEG3 PEX5L PHACTR4 PHAF1 PHF13 PHF19 PHF20L1 PHF21A PHF8 PHIP PHLDB1 PHLDB2 PHOSPHO1 PHTF2 PI4K2A PIGG PIGM PIGS PIGZ PIK3C2A PIK3CB PIK3R3 PIM3 PIP4K2A PIRT PITPNM2 PITX2 PKIB PKM PLAG1 PLBD1 PLBD2 PLEKHA1 PLEKHB2 PLPP6 PLPPR5 PLXNA2 PLXNA4 PMM2 PNRC2 POC1B-GALNT4 POGLUT3 POLR3D POLR3G POU2F1 POU2F2 POU2F3 POU6F2 PPARD PPAT PPCS PPIP5K1 PPIP5K2 PPM1F PPP1R13B PPP2R2A PPP2R5D PPP6R3 PPTC7 PRDM1 PRDM10 PRDM6 PRICKLE2 PRKCA PRKG2 PRKRA PRPS2 PRR12 PRRT2 PRRT3 PRRX1 PRUNE1 PSD3 PSEN1 PSMB8 PSME3 PTAR1 PTBP1 PTBP2 PTBP3 PTCH1 PTCHD1 PTCHD4 PTEN PTGES3L PTMA PTPA PTPRG PTPRJ PTPRK PURA PWWP3B PXDN PYGO2 RAB11FIP4 RAB27B RAB34 RAB3IL1 RAB5B RAB8A RABEP2 RABGEF1 RAD21 RAD51 RAD9B RAI14 RALGDS RALY RAN RANBP17 RANBP2 RAP1B RAP2A RAP2C RASA2 RASD2 RASGRF2 RASSF3 RASSF5 RBFOX2 RBM24 RBMS1 RBMS3 RBP5 RC3H1 RCAN2 RCOR1 REEP3 REEP4 REEP5 RELCH RFX3 RFX6 RFX7 RFXAP RGMA RHOA RHOBTB1 RHOJ RHOQ RIC3 RIMKLA RIMS1 RNF103-CHMP3 RNF11 RNF111 RNF128 RNF144A RNF146 RNF150 RNF169 RNF19A RNF24 RNF38 RORA RORB RP2 RPH3A RPS6KA2 RPS6KA4 RRAGC RSPRY1 RTN4RL1 RUNDC3B RUNX1 RUNX1T1 RXRA RYBP S100PBP S1PR2 SACK1B SACS SALL4 SAMD4B SAMD8 SAP30L SASS6 SATB1 SBNO1 SCN2B SCRIB SCYL3 SDC1 SDC2 SEC23IP SELENOI SEMA6D SENP1 SENP6 SENP8 SERAC1 SERBP1 SERINC5 SERP1 SESN2 SEZ6 SFXN2 SGK3 SGMS1 SGMS2 SGSM1 SH2B3 SH3BGRL2 SH3BP4 SH3PXD2B SHB SHC1 SHC2 SHISA2 SHISA5 SHROOM2 SHROOM3 SHROOM4 SHTN1 SIK1 SIN3A SIRAL2 SIRT1 SIX4 SIX5 SLAIN2 SLC10A3 SLC12A6 SLC13A5 SLC18A2 SLC19A2 SLC1A1 SLC1A5 SLC22A23 SLC25A24 SLC25A29 SLC25A34 SLC25A35 SLC25A36 SLC25A51 SLC26A2 SLC27A4 SLC30A3 SLC30A5 SLC31A2 SLC33A1 SLC35A4 SLC35B3 SLC38A4 SLC39A13 SLC39A14 SLC39A8 SLC39A9 SLC41A1 SLC44A5 SLC50A1 SLC52A2 SLC5A3 SLC5A6 SLC6A12 SLC6A2 SLC6A6 SLC71A1 SLC7A1 SLC7A8 SLC8A1 SLC9A1 SLC9A6 SLC9A7 SLITRK2 SMAP2 SMARCA5 SMARCD1 SMARCD2 SMARCE1 SMOC2 SMPD3 SMPD4 SMURF2 SNAP23 SNIP1 SNRK SNX25 SNX30 SNX7 SOAT1 SOCS2 SOCS4 SOCS5 SORBS3 SORCS1 SORT1 SOS1 SP8 SPAG9 SPART SPECC1L SPRY2 SPTBN2 SPTLC2 SPTSSA SPTSSB SRC SRCAP SREK1IP1 SRF SRP19 SRPK1 SRSF1 SRSF10 SRSF6 SSR2 SSR3 SSX2IP ST3GAL2 ST6GALNAC4 ST8SIA4 STAC STAM STARD13 STEAP3 STIMATE STK24 STK3 STK38L STMN1 STT3B STX16 STX1A SUCLA2 SUDS3 SUPT7L SUSD6 SYAP1 SYNGR2 SYNJ1 SYNJ2BP SYT1 SYT10 SYT14 SYT4 SYT9 SZRD1 TAB3 TAF4B TAFA4 TAFA5 TAL2 TBC1D10B TBC1D22A TBC1D22B TBC1D2B TBC1D4 TBC1D8 TBCEL TBPL1 TBR1 TBX1 TC2N TCF19 TCF7 TEAD3 TENM1 TENT5A TENT5C TENT5D TES TESK2 TET2 TFE3 TFRC TGFBI TGFBR1 TGFBR2 TGOLN2 THAP2 THOC5 TIMCC TIMM23 TLK1 TLN1 TLNRD1 TM9SF3 TMCC1 TMEM109 TMEM164 TMEM170B TMEM200C TMEM248 TMEM33 TMEM38A TMEM63A TMEM87B TMTC1 TNC TNFAIP8 TNFRSF21 TNKS TNKS2 TNS1 TOMM20 TOX4 TPM3 TRAF3 TRAM1 TRAPPC6B TRERF1 TRIM2 TRIM44 TRIM66 TRIM71 TRIP12 TRPM7 TSC1 TSC22D2 TSNAX TSPAN15 TSPAN18 TSPAN9 TTBK2 TTN TTYH2 TULP4 TXNDC5 UACA UBASH3B UBE2G1 UBE2H UBE2Q1 UBE2W UBE2Z UBE3A UBE3C UBE4B UBFD1 UBN1 UBN2 UBR2 UBR5 UBXN7 UCP3 UHMK1 ULK2 UNC13A UNC80 UPF3B UQCC6 USP31 USP46 USP53 USP6 UTRN VAMP1 VAMP3 VANGL1 VAPA VAT1 VAV3 VAX1 VCAN VCL VDAC3 VGLL2 VGLL4 VRTN VWA7 WAPL WARS2 WASF2 WDR59 WDR6 WDTC1 WIPF1 WIZ WNT4 XRN1 YBX3 YIPF4 YPEL2 YRDC YWHAZ ZBED3 ZBTB1 ZBTB21 ZBTB26 ZBTB34 ZBTB35 ZBTB37 ZBTB38 ZBTB39 ZBTB41 ZBTB7A ZBTB7C ZC3H10 ZC3H12A ZDHHC20 ZDHHC5 ZDHHC7 ZFHX3 ZFHX4 ZIC5 ZKSCAN1 ZNF236 ZNF248 ZNF319 ZNF354A ZNF362 ZNF365 ZNF367 ZNF394 ZNF395 ZNF48 ZNF618 ZNF629 ZNF646 ZNF655 ZNF660 ZNF668 ZNF783 ZNF827 ZNRF2
Column: SMTD-9-2401841-s002.xlsx-targets_top_miRNAs_in_EVs-Gene_Symbol

Paper: PMC12391657 (part 2 of 2)
